Paper: PMC4362815
Gene lists read by software from the paper's tables and supplementary files (Rummagene). Names were converted to human gene symbols, whatever the organism studied; row order is not kept.

Column: 13072_2014_351_MOESM15_ESM.xls-ER-Src_RNA_2-Unnamed_6
Caption: and probe set expression values determined by the mas5 algorithm [see Additional files 14, **15**]  Additional file 15: Differential gene expression at 24-h TAM. Genes determined to be differentially regulated between MCF10A-ER-Src cells treated with ethanol or tamoxifen for 24 h and with a control scrambled siRNA. (XLS 263 KB)
Genes (893): ZNF185, CNTNAP2, MT4, CDH1, ADGRE2, TMEM125, CDKN2D, HADHA, HPGD, MED24, CASZ1, AKAP12, PLXNB1, PXN, PHF11, CSNK1E, FGFR2, SEMA3C, CD99, TRIM29, CTH, HSD17B2, SWAP70, UGT8, MMRN2, EPN2, RIPOR2, SP6, TNIP2, IER5, NAMPT, BTG2, CD82, PIK3R3, RPGR, FLAD1, NAV1, ZC3H8, PYGL, PRADC1, MBOAT1, BHLHE41, NABP1, NFIB, PDE8A, LIMK2, PRKD1, TPK1, SAP30L, CEMIP, TINCR, ZBTB10, MFSD6, NREP, SH2D2A, TMEM40, VGLL4, DKK1, HTRA4, ABI2, MFF, TOR4A, B4GALT1, SELENBP1, DCXR, LRP10, RFC5, DST, JUND, PARD6G, KLF9, LONRF3, TNFRSF6B, AGFG1, LYST, ALDH5A1, ZNF81, HACD1, RIGI, ELOVL6, TLE3, RALGDS, SMAD3, TFEB, COX5A, BTG3, MUC16, TLCD1, ACTL10, PTGES, C12orf43, S100A10, KCTD1, HAS3, CDC42EP3, TRIB2, PIGM, FHL2, TRMT6, SCNN1A, CRACDL, DNAJC6, DCUN1D3, KLF3, CITED4, PTPRK, NEURL1B, BDKRB1, NRIP1, CYTH4, SDR16C5, DCTPP1, PPP1R3B, PECAM1, MYLIP, TNFAIP8, SULT1E1, TTL, MEAK7, THBD, GAS1, GDE1, CFB, TRIM15, CARD10, SH3TC1, SREK1IP1, RAB20, ZFP36, CLIP1, HERC5, BIK, JAG1, PANX1, RRBP1, PLAC8, C3AR1, TEAD3, RBMS3, EFNB2, SLC35G2, SNX10, MTMR11, MAP4K4, CD274, SOS2, IL18, ELMOD2, BEND3, MMP3, PBX1, CYB561, GRK5, RGS17, GINS2, CSNK1D, WDR13, EME2, SERPINB1, CXCR4, PPBP, NAB2, CCN4, SRSF8, ECM2, TMEFF1, ANGPTL4, KLF10, FGL1, RITA1, FRAS1, LIMA1, JAG2, CEP170, CTNNAL1, SLC16A2, PDZK1IP1, SORL1, DCP1A, NME7, CAPN14, ING2, SLC46A3, IDH1, PCYOX1L, IL33R, BEX1, ADGRG1, ATP5MC3, BCL11B, GLS2, CYP27B1, ASS1, NR1D2, VANGL1, NT5E, GLT8D2, LDLRAD3, CCND2, CTSC, SAP18, PTPN2, KSR1, VMA22, KRT34, ZEB1, BBOX1, PRR15L, NR4A2, CCDC85B, NRDC, DIDO1, SERPINE1, ACLY, PSD3, CTXN1, RPP40, NRP2, EOMES, SLC26A9, CES1, RAB13, MBP, ANAPC1, CLN8, GPC6, PLLP, THSD4, PPP1R18, DNAAF9, ANGPT1, FOS, GPC1, LIMCH1, SESN2, SAC3D1, TRERF1, BRCC3, PRXL2A, RHOD, VSIR, SHB, NLRP3, SCN2B, TMEM205, HSD17B10, ABTB3, RYBP, CSRNP1, CUEDC1, ODC1, GLRX, FAIM, ABHD6, PLEKHA6, SH2D5, NHS, RIN2, CLCA2, SPP1, ITGA2, MISP, CACNB3, SLCO3A1, ELAPOR1, MBLAC2, MAN1A1, FAM111B, PLXNA1, BLCAP, RAB26, HSD17B8, GSDMC, FBLIM1, FLRT2, FHOD3, CD44, BRI3BP, CHML, NEXN, PLAT, IL13RA2, SAPCD2, SACK1A, CD276, COL13A1, SLC44A5, EPB41L4B, HES2, TNFRSF10A, CYP4F3, HSPA4, UBASH3B, DAB2, GSAP, CLDN1, TNXB, CLMN, PCDHB9, KIFBP, RGS20, ZC3H12A, UBA6, MYO5A, SBNO2, VEGFA, SFR1, MAOA, N4BP2L2, CAV2, EDN1, TBC1D15, KRT81, NUP98, MMP14, ATP13A3, MYO1E, CPNE4, YWHAZ, COL8A1, SEMA4C, CXCL11, S100A6, ELL3, TBC1D8, TSLP, RHOU, DCN, POLR3K, EEF1A2, CD59, OPN3, IL15RA, EPPK1, CA11, CHGB, MCTP1, RNF125, SLC2A4RG, PROM2, F3, TM7SF3, MSRB1, ADGRF4, BACE2, SCNN1B, TACC2, CCN2, HPSE, SMOC1, IGFL1, NR2F1, FKBP7, TMPRSS4, TRIB1, SPARC, KBTBD2, OVOL1, P3H2, CCNA1, TRAPPC6A, HSD11B1, CASP6, BLNK, C1orf116, ITPRIP, SLC39A8, C1orf21, SLC41A2, PTHLH, UBE2Q2, MOB3A, ARID5B, TBC1D4, SLC2A3, PRKAB2, PLEK2, CELSR2, ADAP1, LAPTM5, ZBTB16, HP, PLAGL1, ST3GAL1, MYCBP, ERO1A, SDCBP2, CFH, DSC2, ZBED2, IL33, HAS2, KLHL2, HLA-E, CLEC2B, HBEGF, TMEM14A, CTAGE4, IRAK2, SEC22A, CNIH4, LSM11, TMEM63C, RIOX1, KIR2DS2, KANK2, CACNA2D3, PITPNC1, DHCR7, C6orf141, FOSL1, CYRIB, LEMD1, CYP39A1, MARVELD2, BDKRB2, PELI1, RAB27B, OMA1, SYBU, AKIP1, KCNJ15, LTB4R, NIT1, XK, ANXA8L1, MPHOSPH6, UAP1, OSMR, CXXC5, ANKRD28, TRAF5, MAL2, PIP4K2C, PLAU, RGS16, PRXL2B, PRKACB, BMP1, TTC19, TGFB3, MFHAS1, HRH1, RBM33, OLFM4, SYNGR2, BCAP29, PGRMC2, DLC1, ATP6V1C2, MAN2A1, BLVRA, VDR, TMPO, VAV3, FKBP5, WWC1, CIAPIN1, KRT222, MCUR1, NPDC1, TMEM139, CTSL, MPZL2, SPTLC3, KRT80, F5, FCMR, ADCY7, ENTPD2, CHPT1, PLAUR, SRPX, SLA, TMC5, KCNQ3, ZCCHC2, ATL1, KIAA0930, TGFA, TM4SF1, UGP2, SNRNP27, ARPC5L, GNA11, SERPINA1, PRKAG2, ZBTB18, EMP2, S100A11, MACF1, FAM89A, STRIP2, CDCP1, SRSF10, KITLG, FGD4, SLC39A10, GPR137B, TNFAIP3, CFAP300, AFG3L2, BID, MAPRE2, STMN3, GMPS, METTL9, NHSL3, RTN4IP1, CENATAC, TPM4, S100A8, CRIP2, TDRD9, AQP3, SYTL2, CHST15, F12, ZBED3, MIDN, IL1R2, ABCB6, DYSF, RAB30, SOX9, TUBA4A, ZNF503, IL13RA1, KRT6B, DLG5, ADGRG6, IGF1R, JUP, ALDH3A1, ZC2HC1A, BCKDHB, MAP3K20, SESN3, WBP1L, MSI2, FARP2, NXPE3, TNS3, ITGA5, NIPAL3, PSME3, ZDHHC23, PRLR, TNFRSF10D, SAMD5, ARL4D, PIK3C2B, C2CD4A, CHI3L1, AMIGO2, SCNN1G, SERPINE2, MAMLD1, SRM, SLC16A14, RPS6KA2, FANCA, BCL2A1, GPM6B, CHRNA9, RNASEH2C, CKMT1A, NIBAN1, PODXL, KIF14, MTCL1, ICAM1, MINK1, ENSA, PDLIM1, SMIM3, EFCAB8, ELK3, PDK4, NOD1, CTSB, DUSP4, TANC2, SRGAP3, SPTBN5, UGCG, C1orf35, ARHGAP29, KCTD15, MXD1, ST14, LIPG, EIF1B, TSTD1, LRRC8C, UHRF1, FOXQ1, GNA15, PPP4R4, LETM2, CPM, ENO4, RUBCNL, PTPN12, GALNT2, SCARB1, SLTM, PHLDB2, KIR2DL5B, FGFBP1, FRY, MCTP2, ATP8A1, TFPI, TLCD4, ZDHHC11, BATF3, EPHB3, TNFAIP1, KLF7, LFNG, ATP5MC1, CDS1, MAPKBP1, HSPA6, CMC4, ZBTB38, MGP, SMARCA1, WASL, UGT1A7, SAMSN1, STAT4, FLNB, MLKL, PRMT6, BCL2L11, ALAS1, PDLIM4, TSC22D3, MYORG, PARP8, CYCS, NMRK1, ECSCR, SNN, TMEM131L, ALG14, FBLN1, SPRY4, PANK1, LONRF1, PTPRE, PCDH9, HMGA2, SNW1, GJB3, TBC1D1, PCDH18, SVEP1, SERPINB8, MLLT11, SP110, ANKS1B, PPP2R2C, SNCAIP, MCM4, MTHFD1L, PNLIPRP3, DICER1, CCNG2, ARL2BP, LYRM7, NKX3-1, PNKD, PRKCH, FSIP1, BCAS4, SHISA2, SETBP1, BCL6, KDM1A, TMEM97, SLC7A5, MANEAL, NSG1, HEG1, IVNS1ABP, GALNT15, CA9, ITPKC, PGK1, DAG1, GOT1, SLC27A6, PAPPA, SYNPO, ELOVL4, EPHA2, STON2, TIMP3, MT1F, DENND5A, FRMD4B, ALDH1A3, FCRLB, DHTKD1, PGAP1, MCC, AVPI1, SHOC1, MITF, STON1-GTF2A1L, BLOC1S2, VILL, ZNF664, ETS1, BNIP3L, WRAP53, PDPN, ANTXR2, RNF175, RAD51C, CDKN1C, ESRP2, ANKRD2, KRT10, SH3PXD2B, NEGR1, KCNMB4, TENT5C, RGS2, MEIS1, TPM1, LUZP1, LRG1, PRR15, MOB3B, RORA, ZNF578, PIR, ACVR1B, GPD1L, PTGFR, SPHK1, RRAGC, ADAMTS9, ADIRF, SYNJ2, SIPA1L2, CYFIP2, AGPS, RCL1, KHDRBS3, AJUBA, OVOL2, ARL4A, HOXC4, MPC2, GPAM, SIDT1, NR2F2, ABCA1, MCM8, PSCA, MUCL1, BMAL2, ASMTL, IL1RN, ARV1, SUN1, PHC2, B3GNT2, CHSY1, SNRNP25, PEG10, CIB1, SLC2A13, ISG20, PHYKPL, INPP4B, CDK5RAP2, EXOC6, PHOSPHO2, RAMP1, SPSB1, PGF, TNNI2, SSBP2, ASB9, MECOM, DOCK4, PICALM, RBMS1, NFKBIZ, ATL3, GCLC, PTAFR, NFYB, MFAP3L, ADAMTSL4, NALCN, SOWAHC, LAMB1, SLC25A23, PRDM1, P4HA1, VEGFC, TP53INP1, COA7, NASP, ANKRD22, SEMA4B, ST6GAL1, GRHL3, HACE1, PCDHB14, SCD5, GCH1, FMNL2, SCARA3, PCDH7, IL4R, BDNF, PNRC1, CSF3, GATD3, CAPRIN2, SLCO4A1, BNIP3, NAV2, PNMA8A, AOPEP, DAPK1, RAB3IP, TNFAIP2, AKAP1, PLGRKT, ACSL5, HMGN5, DOLK, SLC36A1, STEAP1, ITGAE, NDE1, SORBS2, CAMTA1, MOCOS, EVI2B, TNFRSF21, DENND2B, GK3, BLOC1S6, MOSMO, PTGS2, MAP3K14, ELL2, IFI16, ARHGEF4, PDK1, ZNF57, TIMM17A, PGS1, SNAPC1, IRF9, TNIP3, MTUS1, DNMBP, ZNF141, ACER3, RHOC, TNC, CLCC1, TIPIN, LIMS1, IGSF9, SLC44A2, CYB5R1, GZMB, DUSP23, NAAA, LSS, TACSTD2, NCEH1, ITGB6, TMEM9B, S100A14, CCL20, SPRY2, ARLN, SORBS1, LMBR1, MYO1B

Column: 13072_2014_351_MOESM16_ESM.xls-ER-Src_RNA_3-Unnamed_6
Caption: probe set expression values determined by the mas5 algorithm [see Additional files 14, 15, **16**]  Additional file 16: STAT3-dependent differential gene expression at 4 h. Genes determined to be differentially regulated between MCF10A-ER-Src cells treated with ethanol or tamoxifen for 4 h and with a STAT3-specific siRNA. (XLS 27 KB)
Genes (70): RGS2, SLCO4A1, PAX8, ZFP36, MCC, TAOK3, HDAC4, MICAL2, CLEC2B, CTSB, PDZK1IP1, NRP2, AJAP1, SERPINA1, SIRPD, AKIP1, DKK1, SOX9, FOS, TM4SF1, GALNT2, IDH1, HMGA2, ARHGAP29, CTSL, MFF, KSR1, TXNIP, ZBED2, ARPP21, C1orf116, CPEB2, ITGB6, ZNF281, SAA4, RIN2, WBP1L, GADD45A, LAMC2, TRIM15, ARL4D, MTUS1, IRX4, TENT5C, SLC39A8, INHBA, NAMPT, GPC6, ZBTB16, UGCG, SVIL, EVA1C, IFI16, NABP1, EXOC6B, ZNF827, TNC, KLF13, SEMA3C, TIMP3, SERPINB1, MOB3B, VEGFA, ZBTB18, WWC1, CLIP1, ERRFI1, SH3TC1, SACK1A, ACSL1

Column: 13072_2014_351_MOESM17_ESM.xls-ER-Src_RNA_4-Unnamed_6
Caption: set expression values determined by the mas5 algorithm [see Additional files 14, 15, 16, **17**]  Additional file 17: STAT3-dependent differential gene expression at 24 h. Genes determined to be differentially regulated between MCF10A-ER-Src cells treated with ethanol or tamoxifen for 24 h and with a STAT3-specific siRNA. (XLS 120 KB)
Genes (427): CSRNP1, GRAMD2B, IRS1, CTXN1, ERRFI1, ZNF185, ANXA8L1, IL7R, TPRG1L, TAGLN, NIPAL3, DLG5, CASZ1, TNS3, SERPINB2, THBD, IL1R2, PRDM1, CLDN1, BIK, C1orf74, BACE2, FLNA, SAMSN1, SH2D2A, LIF, KLHL2, MAL2, SERPINE1, METTL9, ABHD6, TGFB3, COL8A1, ALDH1A3, BCAS4, SDCBP2, TMEM40, SOX9, NAV2, PGF, TUBA4A, CDK5RAP2, SYNGR2, PGS1, S100A8, ECSCR, BCL11B, CLCA2, HMGCS1, TSLP, SCG5, IFI44, LSS, PAPPA, BATF3, CLCF1, ALOX15B, MTCL1, NR2F1, LAMB1, HEBP2, ZBED2, KIR2DS2, IDI1, MTUS1, ACSL5, TIMP3, ACER3, C1orf116, SNCAIP, FRY, SLC39A8, PGK1, RAB11FIP1, CPM, LSM11, PTGES, TNFAIP8, FMNL2, PSMB10, PPP1R21, AOX1, STEAP1, IER5, KITLG, TNF, CCND2, TINCR, TNFRSF10D, TPK1, EFTUD2, RGS20, ITGB6, NEURL1B, HACD1, AXL, EOMES, RHOD, KCNJ15, KHDRBS3, EDN1, DHCR7, MLLT11, TACSTD2, HSD17B8, NRP2, CHML, IL13RA1, ALAS1, OPTN, OLFM4, DAG1, IL1RN, CYP27B1, MANEAL, PTPRK, LAMA3, ZC3H12C, LIMCH1, GLRX, NAMPT, ANKRD22, TRMT6, BCL2L11, HMGCR, FRMD6, RGS16, FBXO32, GAS1, AGAP3, GK3, JAK1, MUCL1, FOS, PCED1B, OVOL2, LIMK2, MFHAS1, NLRC5, LTB4R, CXCL11, MAP3K14, MXD1, MYO5A, MYLK3, FRAS1, CLMN, TRIB1, SLC41A2, AMIGO2, ISG15, PTPN2, GNA15, ZBTB16, ARHGAP29, HRH1, TMEM139, SLC27A6, PNRC1, PLEKHA6, S100A14, ANKRD2, MITF, C2CD2, SLC16A2, OPN3, IFIT1, TRIM29, CYFIP2, LINS1, DNAAF9, IFI16, PRKAB2, VANGL1, GBP1, CHSY1, TMC5, GRK5, MUC1, MAN2A1, CFAP251, MACF1, FGFBP1, LONRF3, STMN3, SEMA3C, ITGA5, PIR, ANKRD1, FOXQ1, RPGR, IL1B, CDH1, PRXL2A, SRPX, ANTXR2, CAPRIN2, TP53INP1, C3AR1, ZNF664, PRKD1, SPTLC3, GPD1L, TLDC2, SDR16C5, KIFBP, CDKN3, PTAFR, CTSL, GLIPR1, PXDN, EVI2B, BID, ZFP36, MCC, WWC1, CLEC2B, HMGA2, MEAK7, FGL1, CDKN1C, DENND2B, ITPKC, MGLL, ARPC5L, BEX1, GALNT2, SLC44A3, CARD10, PODXL, ALDH3A1, BDKRB1, CHRNA9, BMAL2, DBNDD2, ST14, TMEM14A, DCTPP1, F5, CTSB, MT1F, KLF9, MFSD6, SVEP1, DLG1, ZNF57, BNIP3, NAV1, FLRT2, ADGRG6, IL33, SEMA4C, RGS2, CHI3L1, PLAGL1, MCM8, SETBP1, PIP4K2C, BCL6, PDK1, GCLC, SLCO3A1, EPB41L4B, LRRC8A, PRR15L, DLGAP5, RGS17, JAG1, FRMD4B, MFF, SNAPC1, SYTL2, IDH1, SPRR2B, STON2, ATL1, GZMB, DKK1, SERPINE2, DCN, ABTB3, SLC7A6, MICAL3, TRAF3IP3, RAB27B, ISG20, AJUBA, PRR15, SMOC1, FGD4, OVOL1, TRIM15, THSD4, DDR1, CLIP1, JUND, ADIRF, AHNAK2, SPARC, RALGDS, MAP3K20, ARLN, TBC1D8, AGFG1, SLC16A14, CUEDC1, GALNT15, ADAMTS9, GSDMC, DICER1, HTRA4, ARL4A, GPC6, IL18, MRPL57, SERPINB1, TUBA1A, TNC, ADGRE2, NEXN, TNFRSF12A, NT5E, CCN2, ADRB2, PPP1R3B, KLF10, BCKDHB, IL13RA2, SLCO4A1, CCNG2, JAG2, ABCA1, SCNN1A, INHBA, NME7, SEMA4B, INPP4B, SERPINA1, MOCOS, PHYKPL, PPP2R2C, SCD5, UGT1A7, ACLY, ACVR1B, ST6GAL1, SLC7A5, LAMC2, SHROOM3, CD59, PANX1, FDFT1, PDE8A, SACK1A, KCNMB4, SNX10, CYB5R1, ALOX5AP, PNMA8A, EPHB3, KCTD15, HSD17B2, BTG3, GSAP, TP53I3, RCL1, LRP10, TMEM125, IFI27, DST, TM4SF1, HOXC4, AP3B2, UGCG, EME2, MPZL2, ELFN2, SYNJ2, AQP3, CHGB, MAP4K4, FHOD3, TPM1, CRACDL, PRKAG2, ATP6V1C2, OSMR, SNED1, CIB1, ZNF365, NPAS1, CD44, LYST, ZNF395, NHS, TNFRSF6B, SREK1IP1, MMP3, TNFRSF21, TSC22D3, RNASE7, GRHL3, MCTP1, CSNK1E, RHOU, ARL4D, TNFAIP3, INSIG1, MB21D2, PLLP, IL33R, ROS1, RAB13, KIAA0930, ARHGEF4, TENT5C, MMD, SIPA1L2, FCRLB, TGFA, CSRP1, AREG, MUC16, BBOX1, VEGFA, KIF14, JUP

Column: 13072_2014_351_MOESM14_ESM.xls-ER-Src_RNA_1-Unnamed_6
Caption: normalized and probe set expression values determined by the mas5 algorithm [see Additional files **14**]  Additional file 14: Differential gene expression at 4-h TAM. Genes determined to be differentially regulated between MCF10A-ER-Src cells treated with ethanol or tamoxifen for 4 h and with a control scrambled siRNA. (XLS 75 KB)
Genes (239): SECTM1, SIRPD, TRIM15, TBC1D14, DKK1, MPZL2, ZNF503, PCDH7, ARID5B, RC3H1, LYN, PNRC1, IL20, PDZK1IP1, PATL1, CXCL2, GALNT2, GBP2, MMRN2, SLC39A8, ZNF827, TAGLN, DEUP1, SLC37A2, HDAC4, SMAD3, HMGA2, ITGA2, PPP1R3B, MAP3K8, EOMES, TNC, GBP1, EXOC6B, ZBTB38, CRACDL, ZFP36, CCL20, NFKB1, LTB4R, PDGFA, RIGI, PARP9, STEAP1, SERPINB1, ZBED2, KCTD10, SVIL, RIN2, TM4SF1, SGK1, IGF1R, OVOL2, PTPN2, AGFG1, OSMR, CASZ1, SPTBN5, CYP27B1, EVA1C, CPEB2, RBMS1, TRAF4, SDR16C5, CD59, NRP2, KRT6B, CLIP1, ICAM1, TTLL11, ZCCHC14, CLCF1, ITPKC, BCL11B, TMEFF1, WWC1, LEMD1, LIMA1, SOX13, GNA15, PARP8, CDH3, SLCO4A1, NABP1, S100A9, COXFA4L3, C1GALT1, CASP1, TIMP3, TRIM21, AVPI1, SACK1A, SP110, ASPNAT, CTSB, CLEC2B, TENT5C, IGFL1, NAV2, HLA-E, MFHAS1, CFB, TJP2, NCOA7, TGFB2, DUSP1, DNAJC6, RUBCNL, SAMSN1, APOL6, PITPNM3, PLAT, ELFN2, MCTP2, KITLG, GCLC, NR2F2, CTAGE4, CRISPLD2, TPM4, KSR1, VEGFA, RGS2, BCL11A, ZBTB16, LAMC2, ZBTB18, SEMA3C, PANK1, MAST4, SOX9, DNAJB1, SPRY2, NREP, SCD5, CXCL16, EPB41L4A, DENND2B, WBP1L, HMMR, SH3TC1, CHI3L1, TNFAIP1, IL6, SAA1, IRX4, ZNF618, TNFAIP3, NEURL1B, MYLK, TRIB2, UGCG, SCNN1G, PTGS2, RRAGC, NFIL3, IFIH1, MCC, BCL6, CSNK1D, EFNA1, MSRB1, SERPINE1, FOS, LYST, ZCCHC2, ITGB6, DENND5B, FHL2, SEMA4B, SPRYD7, NANOS1, EPPK1, HCAR3, APOLD1, HOXC4, TRERF1, GPC6, PODXL, PRNP, FBXO9, NET1, LRRC8A, NLRC5, GBP3, C1orf116, BMAL2, BATF3, KLF13, IRF9, MYD88, IFI16, ARHGAP32, NAMPT, ARHGAP29, INHBA, BMP1, FCMR, CD274, TXNIP, SLC16A14, THBD, CHST15, CITED4, TNFSF10, ETV6, DCUN1D3, ARL4D, FLRT2, AMIGO2, BIRC3, MTUS1, PLAUR, TRIB1, PRXL2A, GCH1, AKAP13, GLIPR1, ULBP2, GPAM, SLC26A9, ADAMTS9, AKAP12, TARS3, CTSL, SAA4, RAB27B, IL13RA2, PMEPA1, HEG1, SMURF2, NFKBIZ, IFFO2, MINK1, SERPINA1, IFNGR1, DAAM1, JAG2, FGD4
